Paper: PMC3056777
Source: Rummagene, which extracts columns of genes from supplementary tables. Genes are given as human symbols even where the study used another organism, and not in the table's order.

Column: pone.0017899.s003.doc-0-TargetID
Caption: basic protein as well as myelin proteins zero-like 1 and 2 (for details see **Table S1**)  (DOC)  Click here for additional data file
Genes (80): LAMA1, SLITRK4, MBP, CDK5RAP3, BEX2, MPC1, SNPH, MPC2, NF2, NTNG1, PSEN1, NF1, DCLK1, PENK, GLS, NPDC1, NETO2, PMP22, NTN4, LAMA2, AKT1S1, CDHR2, RAPSN, NEFM, TJAP1, VAMP2, NXPH4, SLIT3, BDNF, SYPL1, CLDN12, NPTN, SYMPK, LAMB2, GAL, STX1A, PRX, SNAP23, ALCAM, PLP1, NCAM2, SNCAIP, SLIT2, NINJ2, AMPH, NOTCH1, DLG4, APOE, CGNL1, MPZL2, VAMP1, NCAM1, NDN, VGF, NGF, TUBB3, SYNPO2L, SYNCRIP, PCDH18, NES, MTDH, EGR2, ASPM, BMP4, DBN1, LAMA3, SYNGR1, DLGAP2, MPZL1, FARP2, KATNA1, BRI3, MAP1S, SYN1, PCDH7, MDGA1, SNAP29, RTN1, SYNC, NRG1
